Paper: PMC6434918
Gene lists read by software from the paper's tables and supplementary files (Rummagene). Names were converted to human gene symbols, whatever the organism studied; row order is not kept.

Column: ott-12-2123.nxml--Name
Caption: these literatures carefully, and relevant data were extracted and summarized in this review and **Table 1**  The list of the biomarkers for prostate cancerPSALong noncoding RNAPCA3PCAT14MALAT-1PCA18PVT1SChLAP1MicroRNAmiR-34amiR-1miR-129miR-21miR-191let-7 familyFusion geneTMPRSS2-ERGOncogeneAR-V7AKR1C3ANGPTL4Cav-1CCL2CLDN3CRPEGFREN2Fuc-HptGOATHOXB13MIC-1NF-κBNGFNPYOLFM4OXPPM1DPSCAPSGRPTK7PTX3S4FSPINK1SPON2TDRD1TFF3TK1TRAF2TRPM4XPO6Tumor suppressor genePTENCLUAZGP1PSF1CCL11SOX2ARSBMAGI2SLC18A2ADAM19EFEMP1SFRP1PBX3Methylated biomarkerHypermethylationPITX2, PITX3PD-1, PD-L1CDO1GADD45aHIST1H4Kcg05163709 siteHypomethylation
Genes (42): SEMA4F TRAF2 CCL11 EFEMP1 TFF3 EGFR PPM1D MBOAT4 PBX3 TDRD1 NPY CDO1 SPINK1 ARSB HOXB13 OR51E2 HCRT EN2 H4C12 XPO6 PTEN TRPM4 SOX2 PTK7 SPON2 GDF15 AKR1C3 PTX3 MAGI2 CLDN3 SFRP1 OLFM4 ANGPTL4 NGF CCL2 TK1 AZGP1 SLC18A2 CLU PSCA CRP ADAM19
